Paper: PMC5144978 (part 2 of 2)
Source: Rummagene, which extracts columns of genes from supplementary tables. Genes are given as human symbols even where the study used another organism, and not in the table's order.

Column: supp_g3.116.033514_TableS5.xlsx-Sup_Table_S5-Unnamed_7
Caption: Supplemental Material
Genes (459): FPR3, LAMP3, HLA-B, RARRES1, GIMAP6, AIF1, GBP2, RFTN1, APOL1, CFD, MEF2C, TBC1D22A, CPA3, LYZ, HLA-DOA, OAS2, PDE4B, CD84, TLR1, TASL, LILRB2, BTN3A3, NNMT, SH3GLB1, LILRA2, TNFAIP8, ISG20, TNFAIP3, HLA-DOB, CFB, CD163, FCN1, IL2RG, TRANK1, TREM2, ATP8B4, CSF1, GPR65, RGS1, TMEM59, TLR2, MARCO, CLEC2B, SPP1, PTPN22, IFIH1, STAB1, SLC7A7, C1S, CD69, MYD88, FCER1G, MSR1, KLRB1, CD14, MNDA, HPSE, INPP5D, GLRX, CCL5, CXCL9, CCR7, RTP4, CLEC5A, LSP1, GZMH, DEPP1, IFIT3, IFI35, PYCARD, C1R, PTK2B, TRIM14, C3AR1, SAMD9, HLA-DMA, SLCO2B1, TAP2, CX3CR1, PSME1, CCL2, TRAT1, BTK, SCO2, TLR4, ARHGDIB, GZMK, HLA-DRB1, PLSCR1, TAPBP, ZAP70, CD53, SIRPA, STAP1, AIM2, ITGAL, HMOX1, GYPC, SNX10, PTPRC, IFNGR1, ADIPOQ, NIBAN1, CARD9, BIN2, MMP9, ITGAX, PSMB9, ADAMDEC1, SECTM1, OLR1, CCRL2, TMEM176B, PSMB10, CTSL, ITGB7, LY6E, NCOR2, CD1C, LILRB1, SP110, FASLG, WIPF1, STAT1, STAT4, LAIR2, NKG7, CCR2, RAC2, EPB41L3, SGK1, FCGR2A, CD80, FKBP15, MPP1, PDZK1IP1, C5AR1, TMEM140, DENND3, TRIM22, RAP2B, CXCL11, IL2RA, TFEC, SDS, VDR, SLAMF7, SERPINA1, NAAA, PTPRCAP, RNPEPL1, MVP, SRGN, RNF19B, PHF11, SH2B3, SULF1, BIRC3, BCL3, CLEC7A, NR3C1, EVI2B, NOD2, RGCC, HLA-E, FCGR2B, MS4A4A, LAT2, ITGB2, IL7R, CSF2RA, ADAM8, NCF2, RHOH, LST1, TRIM21, TCIRG1, IL15RA, IRF2, MFSD1, CSF1R, GLIPR1, XAF1, GZMA, SLAMF8, PTPRE, GGT5, CD33, VSIG4, RENBP, FGR, GIMAP4, VAV1, MILR1, IL16, PLA2G4C, SLA, CD3G, CTSB, NMI, TLR3, IFITM3, PTAFR, HLA-DMB, ADAP2, STK17B, FMO2, KIAA0930, CXCR6, IL4R, CCL11, P2RY6, B2M, CD180, PARP12, SIRPG, BCL2A1, CYTH4, IL1B, ZC3H12A, HLA-DPB1, MUC1, RHBDF2, RRAS, TREM1, VAMP5, ZEB2, PIK3IP1, PLAUR, IFIT2, IFI27, APOBEC3G, STOM, LY86, CD37, CASP4, VNN2, LILRB4, OPTN, RNASE6, MYO5A, TRPV2, TNFSF14, VCAM1, SLC15A3, CD82, NPL, JAK2, TNFAIP6, ARHGEF6, IL18, CD3E, CMKLR1, CBR3, PLEK, IGSF6, FTH1, APOC1, IRF1, GSDMD, IL2RB, AOAH, CST7, ATP10A, BATF, UBE2L6, CSF2RB, WARS1, RIPK2, PSMB8, CD247, NCF4, MT2A, GPR171, CXCL13, BST1, MYH9, ARHGAP1, EMP3, ICOS, KLRD1, ADGRE2, SASH3, FLI1, SIGLEC1, LCP1, SPI1, SBNO2, CCL20, IFFO1, MSN, SH2D1A, CD52, CLIC2, TRAF3IP3, BTN3A2, SLC31A2, DDX60, FGL2, LAPTM5, IFITM2, CD74, FPR1, PIK3CD, UBASH3A, CYTIP, LPAR6, MZB1, SUSD6, HLA-DRA, C1QB, CCL19, DOK2, KYNU, RAB27A, FMNL1, PLAU, ARPC1B, IFI44, FYB1, SERPINB1, SLC11A1, ALOX5AP, GBP1, CHI3L1, RIN3, APOL2, TFEB, WAS, MS4A6A, CCR5, APOL3, OAS3, P2RY13, ACP5, GPR183, CD8A, OAS1, HK3, ADORA3, C3, SQOR, GIMAP5, CD72, CDCP1, GNA15, CCL8, ADGRE1, LPXN, SLAMF1, LIPA, LY96, HLA-A, HERC6, APOL6, TRPS1, RASGRP3, HPGDS, LRP10, SP140, DPYD, PLEKHO2, CEBPD, LAIR1, SELL, DOCK2, TBC1D2, LCK, CTSW, DUSP10, CORO1A, HLA-DPA1, SIGLEC9, KCNAB2, NINJ1, NCK1, ADRB2, ICAM3, ARHGAP15, TNFRSF1B, GNLY, GZMB, IL21R, MYO1F, CD96, PRDM1, DHX58, CIITA, MX1, ENTPD1, SAT1, GMFG, PLAAT4, ITGA4, RNASE2, FAM120A, HLA-F, EVI2A, GPR18, JCHAIN, CD3D, LYN, YWHAH, IL15, TYROBP, TAP1, MCUB, IL18RAP, IKZF1, SAMSN1, LXN, CD2, PRF1, ARL6IP5, TNFRSF17, ALOX5, OASL, NUPR1, HCK, CLEC4A, CRTAM, TM6SF1, PML, TNFSF10, CASP10, IFI44L, DRAM1, NCKAP1L, CD300A, IL7, CCL4, CYLD, CD1A, TNFAIP2, LGALS1, C1QA, RSAD2, TSPO, ADIRF, VNN1, PAEP, TRAF1, CYP1B1, HLA-DQB2, STK10, IL10RA, NFKB1, IFI16, LCP2, CXCL10, ITK, CYBB, HLA-C, MAN1A1, IRAG2, TNFRSF14, TOM1, CD48, IDO1

Column: supp_g3.116.033514_TableS5.xlsx-Sup_Table_S5-Unnamed_8
Caption: Supplemental Material
Genes (49): MDH2, FXYD3, AIFM1, CHODL, S100A14, RTP4, PDZK1IP1, TJP3, OVOL2, ATP5MF, MTM1, PSME1, CYC1, SYBU, NOP16, DHCR24, GJB1, NDUFA1, PRRG4, PKP3, GSTK1, DNPEP, PLAAT4, CFB, ELF3, DLG3, MGST2, VAMP8, DENND2D, NQO1, SLC5A1, COX5A, ETV7, ACSL5, TEX264, MACROD1, MUC1, OXSM, NDUFV1, ECI1, BRCC3, SPDEF, PAK6, AGFG2, ELMO3, ZNHIT2, GMPR, KLK7, SNCG

Column: supp_g3.116.033514_TableS5.xlsx-Sup_Table_S5-Unnamed_9
Caption: Supplemental Material
Genes (291): RCN3, SERPINF1, SPON2, ACKR3, ENPP1, FKBP14, AOC3, CALD1, COL11A1, GEM, COLEC12, HSPG2, COL16A1, EDNRA, PMP22, CCN1, PHLDA1, PCOLCE2, ZNF423, KCNJ8, CDK14, ASPN, FLNC, EPYC, FABP4, RGS5, PLOD1, MATN3, COL4A2, NALF1, ECM1, IGFBP7, LTBP2, FTO, DKK3, LRP4, ADIPOQ, DCHS1, PDPN, DENND2A, MMP11, P3H4, PDGFD, DZIP1, PDGFRB, TANC2, ELN, TMEM45A, OLFML2B, VCAN, MFAP4, FYN, MPRIP, GRP, AXL, CCDC88A, ADAMTS9, MAP1A, CSRNP2, C1QTNF3, ZCCHC24, MFAP2, RAI14, PLK2, SLC2A3, RGS16, RTN4, POGLUT2, PLPP1, GLT8D2, DLC1, LOXL2, SERPINE1, DIP2C, ZFP37, ANXA6, EID1, C1QTNF1, MAGEL2, EMILIN1, ITGA5, CPA3, ATP6V0A1, SUGCT, VAT1, TIMP3, EFEMP2, RAB23, NUAK1, DPY19L1, LOXL1, PDLIM2, CALB2, MMP14, HOMER3, SERPINH1, MOXD1, EMP1, EFS, SPOCK1, TWIST1, TAGLN, MTMR9, ZEB1, BLMH, TPST1, ITGBL1, JAM2, ID3, NID1, SDC2, AGTR1, LRRC17, SEC23A, ID1, SRGAP2, FSCN1, NAV3, FEZ1, TMSB15B, PKIA, ANTXR1, SLC20A1, CD248, PLAU, SDC1, FZD7, IL18R1, FBN1, IGFBP5, CAVIN1, PDLIM7, GAS7, SMTN, LMOD1, FN1, HSD17B6, COL10A1, KCNE4, TGFB1I1, SLIT2, MYO1B, ETV1, NTM, CHSY1, INHBA, MARCKS, CAVIN3, GALNT1, FBLN2, NKX3-2, BACH1, COL4A1, THY1, COL6A2, CNN1, PRKD1, NID2, SFRP4, VEGFC, F13A1, RHOBTB3, ITGB1, GLI3, COPZ2, MMP2, NCOR2, CSRP2, RARRES2, COX7A1, COL5A1, BACH2, PPEF1, PSD3, PXDN, ZC4H2, CDH11, TNFSF4, FAP, AEBP1, FILIP1L, DCLK1, NAP1L3, ADRA2A, ENTPD7, PTPRD, MAGEH1, OLFML1, LHFPL6, PDZRN3, CH25H, ITGA1, SMAD7, FSTL1, MAPK7, SALL1, ATP8B2, NREP, TMSB15A, XYLT1, CXCL14, SEMA5A, TUBB2A, SPARC, CHPF, FZD2, ACTG2, ITGB5, APBB2, CCN2, JAM3, PMEPA1, TSC22D2, COL3A1, FGF7, IGF1, PTK7, ANGPTL2, RHOBTB1, TIMP2, SEMA6A, KIF26B, APPL2, SRPX2, PTGIS, PLN, MAP4K4, PALLD, NEK3, MAPRE2, MN1, ENOX1, TMEM204, NR2F1, CILP, LRP1, BGN, FGF1, GOLIM4, P3H3, KIF3C, MTCL1, CKAP4, THBS1, NLGN4X, COL5A2, COL8A2, BASP1, P3H1, FOXF1, HEPH, CYTL1, GFPT2, LAMB1, SRPX, NEDD9, POSTN, DDR2, KIT, BMP1, PCSK5, COL8A1, SCG2, MLLT11, ADAMTS5, ARMC9, CCNJ, PAM, DCN, GREM1, COMP, IGFBP4, STX2, TENM3, OMD, TRIL, FSTL3, SPARCL1, RGS4, TUBB2B, PIEZO2, ACTA2, KIDINS220, ARMCX1, PCOLCE, TCF4, VIM, FAT4, TCF7L1, CTSK, INPP5F

Column: supp_g3.116.033514_TableS5.xlsx-Sup_Table_S5-Unnamed_10
Caption: Supplemental Material
Genes (551): FBN1, MFAP5, IGFBP6, TGFB1, RAB31, ANTXR1, FHOD3, MSR1, SAMD4A, NRP1, ISLR, AIF1, NCOR2, DDR2, SPARCL1, TM6SF1, RGCC, SRPX, MRC2, TPP1, MARCKS, COPZ2, COMP, DKK2, C1S, PLXDC2, EMILIN1, CDKN1A, PDGFRB, STAB1, VSIG4, PHLDA1, LAPTM5, SRPX2, PARVA, EPYC, TBC1D8B, RGS1, KIF26B, GAS1, LPAR1, LXN, PLPP1, ENPP1, AKAP13, BMP1, MS4A4A, MPRIP, ELK3, NEDD4, ATP10D, FSTL3, VAMP5, PCSK5, CALU, ADGRL4, CAVIN3, SLC31A2, ADAMTS5, ITGAV, P3H3, MMP13, SUGCT, CCSER2, COL10A1, BMP4, DYNLT3, SPATS2L, EMCN, VEGFC, PAPSS2, PDPN, ECM1, SLC20A1, LOXL1, DCN, SERPINH1, PLAT, DLC1, LAMB1, MMP14, PCDH12, RGS16, CPA3, CALB2, PMEPA1, FPR1, NID2, CNN3, PLN, COL6A2, SKAP2, POSTN, TPST1, PLIN3, DCHS1, CEMIP, DIPK1A, COL5A2, CD163, THBD, SH2B3, PDE4B, PRKG1, ANGPT1, POGLUT2, MGP, CHN1, SMCO4, MICAL2, MRC1, SIRPA, C5AR1, NR2F1, VCAN, FAP, ABHD2, P3H1, ANXA5, LRP1, ID1, F13A1, TENT5A, CTSK, ANXA2, PPIC, PTGER3, KLF6, TDO2, CD302, SPHK1, FABP4, TGFBR2, HSPG2, DPYD, TRPV2, KIAA0930, CCL2, NCF2, FPR3, FOXN3, COLEC12, PLAU, MOXD1, GLT8D2, FAM114A1, CHST15, PPP3CA, CSF1R, ZEB1, TNFSF4, SLCO2B1, COL11A1, HAS2, CHSY1, AOC3, CD99, HBEGF, NTM, CCL11, PMP22, GJA1, OLR1, DST, ALOX5, PICALM, AP1S2, SEMA5A, THBS1, EDEM1, FAT1, COL3A1, ELN, PTGER4, GALNT10, SFXN3, FHL3, LGALS1, FSTL1, TREM2, TSKU, SLA, GLI3, SYDE1, TENM3, ARHGDIB, PSD3, ABCA8, SORBS1, TNFAIP6, MATN3, INHBA, PROCR, SCUBE2, TMEM45A, SDC1, PLOD1, ZFHX4, MYO1E, ITGA1, CTSO, SLC7A7, NT5E, VIM, ACTA2, RHOBTB3, PDZRN3, CYTH4, PPEF1, FLRT2, ACTG2, OSTM1, VDR, FYB1, MAP4K4, SLAMF8, SERPINE1, CTSB, AEBP1, TAGLN, SNED1, SPOCK1, SEC23A, COL5A3, ANOS1, CNN1, CXCL14, TMEM176B, PLXND1, BMAL1, WWC2, DAAM2, IGFBP7, SMAD7, MAF, LSP1, ACKR4, CHPF, CSGALNACT2, PDLIM2, MAN2A1, RUNX1, ATP6V1B2, JAM3, RCAN1, HMOX1, MICAL1, BHLHE40, FXYD5, FKBP14, TUBB2A, OLFML2B, SPSB1, TREM1, MAFB, FILIP1L, MAN1A1, NKX3-2, ITGA5, BEAN1, IL7R, TMEM176A, FMO2, CORIN, VCAM1, TANC2, ADAM19, MFSD1, NUAK1, ENPEP, SLIT2, SEMA3C, LMOD1, TMEM47, WIPI1, CD14, SDC2, HLX, PTPRE, LTBP2, PCDH17, MNDA, CST7, FGF7, KANK2, KIFC3, RASSF2, GADD45B, MPP1, PDE10A, GRP, OMD, VAT1, SFRP4, LOXL2, RAP2B, ADRA2A, ABCA1, MCAM, CDK14, SEC24D, PLOD2, TYROBP, PIEZO2, TIMP3, ITGB5, EVI2A, NNMT, PIK3CD, NID1, SEC31A, MYH9, AQP1, HEXB, LPL, ASPN, KLF9, GLIPR1, EHD2, EDNRA, DKK3, PSAP, PTPRC, DNAJB4, SLC12A8, KCNJ8, CNTN1, SCG2, DPYSL3, RCN3, MYO1B, HSPB8, NOX4, ADGRE2, GUCY1A1, SERPINF1, MFAP4, HEPH, THY1, PLEKHO2, CD93, SVEP1, TGFBI, ZCCHC24, LY86, XYLT1, CD36, GAS7, PCOLCE, SGCD, CYTIP, CAV1, PTPRD, SMPD1, OLFML1, HIF1A, COL5A1, ADGRF5, MN1, TNFSF12, LPP, CFH, PROS1, ACTB, EFEMP1, GEM, EFEMP2, RAI14, CYP1B1, C1QB, PLXNC1, IFFO1, SHC1, ALOX5AP, FLI1, MMP2, AXL, TPM2, SPARC, CNN2, SLC2A3, CCL4, HTR2B, MAP7D1, RIN2, COL8A2, NALF1, COL4A2, TIMP2, CFD, COL16A1, GBP2, IL4R, C1QA, CLEC2B, BGN, LRRC15, RGS5, TWIST1, LY96, SLC16A7, DUSP1, PRRG1, HTRA1, GASK1B, RGS2, KDELR3, C1R, C3, MFAP2, CLIC3, LPAR6, GPR183, GFPT2, C1QTNF3, C1QTNF1, ABCA6, SGK1, CAPZB, PRDM1, TCF4, PRSS23, CAVIN1, MINDY2, WDR1, ID3, WIPF1, MYL9, BDKRB2, SUSD6, CH25H, FOXF1, PTGIS, PLAUR, GSDME, CDR2, EVC, ADH1B, IGFBP3, MSN, LRRC32, DIP2C, MYO5A, C11orf24, PDGFRL, S100A10, RGS4, DRAM1, ZEB2, IL16, ITGB1, CPQ, TNC, ACTN1, ITGB2, PALLD, FCGR2A, EPB41L3, ENOX1, RSU1, FEZ1, COL8A1, FCGR2B, ADAP2, GHR, CEMIP2, MEF2C, LIMA1, TMEM204, HOXA5, GREM1, TLR2, TRIM22, PLS3, SNTB2, CCDC102B, ADCY7, ETV1, P4HA2, DUSP3, SPON2, LHFPL6, CPE, FAS, CILP, ITGBL1, PDGFD, KCNE4, AGTR1, GAL3ST4, MYLK, CCN1, SERPING1, IL10RA, SULF1, CD248, MMP11, CLEC11A, DSE, MAPRE2, LMCD1, HSD17B6, EMP3, PRKD1, COL4A1, RIN3, IGFBP4, TSPAN4, HOPX, PLVAP, ISL1, ZMAT3, CDH11, JAM2, MAP1A, EMP1, TGFB1I1, GGT5, OGN, MS4A6A, IGF1, CALD1, TPM1, PBX3, PXDN, CLIC4, FGF1, ANGPTL2, CCN2, VMP1, RTN4, LRRC17, FN1, ATP10A, PLK2, FBLN2, TNFAIP3, NDN, DOCK4, RARRES2, LAIR1, ACKR3, BASP1, PDLIM5, APBB2, FLNA, GALNT1, ENTPD1, COX7A1, INPP5F, NAV3

Column: supp_g3.116.033514_TableS5.xlsx-Sup_Table_S5-Unnamed_11
Caption: Supplemental Material
Genes (34): HSD11B2, EDN3, ANKEF1, MEAF6, CPSF4, FKBPL, ACTR3B, MYB, BDH1, BRME1, COA7, PAIP2B, MUTYH, DCLRE1A, TEDC2, UBAP2L, ZNHIT2, ZC2HC1C, MRPL2, MAGOH, THNSL1, RPRD2, COQ8A, TARS2, POLD2, DRC9, RNASEH2A, UGT8, AIRIM, FASTKD4, USP21, C10orf95, C1orf35, ORC4

Column: supp_g3.116.033514_TableS5.xlsx-Sup_Table_S5-Unnamed_12
Caption: Supplemental Material
Genes (84): SMARCD1, KLHL23, DTX3, ZNF287, CDK4, MAGED2, TMSB15A, BEND5, CHD4, FZD2, SNRNP200, DHX57, SALL1, BCL7A, TMEM97, MSH6, TUBB2B, NEMP1, MYL6B, MACROH2A2, SALL2, MARCKSL1, SMO, ZFTA, NINL, TEDC2, MFAP2, SRSF3, COL2A1, EFNA4, DDX25, WDCP, ZNF423, TIMELESS, ZNF232, PAFAH1B3, SEPHS1, KDM1A, PNMA8A, ZNF10, NREP, TCEA2, RAE1, DTNA, EFNA3, RND2, RNFT2, ZBTB39, ZKSCAN3, TTI1, USP21, GDF11, PFN2, DACH1, CAD, FAM168B, TRO, RHOBTB1, COL9A3, NOVA1, UBE2E3, NT5DC2, CCDC181, CRY1, PTOV1, NFYA, PRPSAP2, LRP4, IGSF3, ZNF711, POU2F1, NCAPD2, ODC1, ZNF180, CLUL1, ADNP, FAM169A, POLR3B, PFAS, MEST, CHST10, UCHL1, TCF7L1, SPATA2

Column: supp_g3.116.033514_TableS5.xlsx-Sup_Table_S5-Unnamed_13
Caption: Supplemental Material
Genes (378): IL10RA, BCL10, PLSCR1, CIITA, SH3GLB1, CXCR6, VAV1, CD53, ADORA3, FAM120A, MYH9, LCP2, MAFF, LYN, SIRPG, CLEC4A, HLA-DMB, LST1, GSDMD, DPYD, BTN3A3, MYD88, GPR171, MFSD1, SPP1, MEF2C, TNFSF14, HLA-DOA, CSF1, LILRB1, FGL2, CASP4, IFNGR1, PLEK, PLAC8, LPXN, APOC1, ICOS, HCK, TAPBP, GPR183, IRF2, P2RY13, FCN1, POLD4, SLAMF8, GIMAP5, GZMB, ZC3H12A, TRAT1, DOCK2, PTPRE, CD14, IFFO1, AIM2, TYROBP, GPR65, IRF1, EVI2B, RNPEPL1, IFIT2, TRAF3IP3, CD48, KLRB1, HPGDS, ACSL5, FCGR2B, AIF1, ADGRE1, MS4A4A, PTPRC, LAIR1, BCL3, MYO1F, DDX60, PTK2B, PAEP, DRAM1, TNFAIP2, SBNO2, IL2RB, CRTAM, GNLY, CD84, BCL2A1, STAP1, RNF19B, IL21R, FASLG, NCF4, IFI16, ADGRE2, NFKB1, CD1C, SPI1, CCL2, INPP5D, SLCO2B1, SH2D1A, CSF2RA, PSMB8, IL4R, TLR1, WAS, TNFRSF1B, GMFG, CCL20, MAP3K6, SERPINA1, KYNU, SP140, LAIR2, NCF2, CD52, SLC15A3, IFIH1, LILRB2, MNDA, GZMH, SP110, IL1B, MSR1, HLA-A, SLC31A2, BATF, GBP2, CD300A, TGFBR2, C3, TBC1D22A, GIMAP6, CD247, IGSF6, NNMT, FGR, IDO1, GSAP, ITGAX, HLA-F, ITGA4, ITK, ACP5, FLI1, HLA-DRB1, HLA-DMA, BIRC3, HLA-DPA1, CD8A, CLEC2B, IL15RA, PDZK1IP1, OPTN, MSN, PSTPIP2, TFEC, SLC5A1, PML, CCL8, GPR18, IL15, CCL5, RHOH, P2RY6, IFI35, APOL1, PHF11, RFTN1, CD82, PLEC, CXCL9, FAS, APOBR, MST1R, JCHAIN, CTSB, ADAMDEC1, STAB1, ARHGAP15, S100A6, DUSP10, VNN1, PSME1, SIGLEC1, HLA-DRA, TNFAIP8, SLC11A1, DEFB1, IRAG2, TLR4, FMNL1, TRIM14, CORO1A, IL18RAP, VSIG4, CD2, TBC1D2, TM6SF1, IL2RG, IFIT3, CD69, PTPN22, NUPR1, IL18, LPAR6, DHRS9, LY96, LGALS3, IL2RA, CD74, FYB1, CCR2, RGS1, RRAS, ATP10A, SELL, ISG20, PTAFR, FPR1, RNASE6, CD80, SUSD6, CCL4, RAC2, NIBAN1, TASL, TRPV2, LAT2, IKZF1, CLEC5A, VDR, SQOR, SASH3, CCR5, LAPTM5, TNFSF10, C3AR1, MFSD12, NKG7, HLA-DQB2, CTSW, PSMB10, TREM1, APOBEC3G, RIPK2, APOL2, FTH1, GZMA, GNA15, LSP1, CFB, GLRX, PLEKHS1, UBASH3A, GIMAP4, SIGLEC9, CYBB, DENND3, ITGB7, NCOR2, SCGB2A2, LILRB4, EVI2A, TREM2, NOD2, AOAH, BIN2, CCRL2, CD3D, APOL6, HLA-DOB, CD33, CD37, SAMSN1, ALOX5AP, HLA-B, BTK, NMI, SAT1, HLA-DPB1, MS4A6A, CSF1R, RTP4, ARHGDIB, FBP1, LY86, CYTH4, CXCL10, TLR2, SCO2, TAP1, TNFRSF14, PTPRCAP, ARHGAP1, CARD9, SERPINB1, GBP1, VNN2, ITGB2, CDCP1, C1QA, TSPO, IL7R, IL7, SLA, CXCL11, APOL3, OLR1, CD96, LYZ, CCR7, VMP1, RAB27A, MILR1, ATP8B4, SDS, TAP2, BTN3A2, LRP10, YWHAH, TRANK1, STK17B, ZBP1, OASL, NCKAP1L, FPR3, CMKLR1, DOK2, SH2B3, PSMB9, DEPP1, FCER1G, CXCL13, ITGAL, XAF1, RHBDF2, MCUB, TCIRG1, TLR3, TMEM59, ALOX5, CYTIP, CST7, PYCARD, CD180, TRIM22, GZMK, VAMP5, HLA-E, JAK2, IL16, NPL, HLA-C, B2M, LMNA, ICAM3, PLA2G4C, MUC1, MVP, C1QB, FCGR2A, NADSYN1, PRF1, PLEKHO2, CLEC7A, ADAM8, PLAAT4, SLAMF7, SRGN, WIPF1, CASP10, PRDM1, SECTM1, HK3, TMEM140, KLRD1, CD163, TNFAIP3, ADAP2

Column: supp_g3.116.033514_TableS5.xlsx-Sup_Table_S5-Unnamed_14
Caption: Supplemental Material
Genes (51): PSMB10, NMI, GBP1, APOBEC3G, IL15RA, PLAAT4, TDRD7, CCL5, USP18, HLA-DOB, UBE2L6, TAPBP, NR1H3, XAF1, ACP5, OAS2, IFI27, IDO1, IFI16, STAT1, CCL8, IFIT3, AIM2, APOL6, TFEC, HERC5, CXCL10, IRF1, PSMB8, PLSCR1, SLC15A3, OAS3, TNFSF10, TAP2, PSMB9, CXCL11, LAMP3, IFI35, OASL, ITGB7, APOL3, ADAMDEC1, TMEM140, GBP2, LAG3, TRIM14, TAP1, CD48, DENND2D, NFKBIE, HPSE

Column: supp_g3.116.033514_TableS5.xlsx-Sup_Table_S5-Unnamed_15
Caption: Supplemental Material
Genes (13): SDC2, TRIL, CCND1, IRS1, GPC1, CYTL1, COL2A1, ARHGEF10, MAGEL2, SH3BP4, ZHX3, TCF7L1, ZNF423

Column: supp_g3.116.033514_TableS5.xlsx-Sup_Table_S5-Unnamed_16
Caption: Supplemental Material
Genes (11): SLC22A5, PKP3, COBL, ALDH3B1, MYO5C, SYBU, FXYD3, MLPH, MACROD1, SCGB1D2, OXSM

Column: supp_g3.116.033514_TableS5.xlsx-Sup_Table_S5-Unnamed_17
Caption: Supplemental Material
Genes (212): LOXL2, CCL11, RCN3, TNFSF4, PPEF1, CCDC102B, ARSB, RIT1, GAS7, C1QTNF3, LGALS1, P3H1, IL10RA, CTSK, CCR7, ZEB1, LAIR1, ZCCHC24, PKIA, MOXD1, PLXNC1, CD247, MMP9, CAVIN1, SLAMF7, LAX1, MFAP4, IL7R, CXCL13, SPARC, ECM1, SPHK1, FLNC, ADAMTS5, PIEZO2, COL10A1, TRPV2, COL3A1, C1S, FBN1, ADAMDEC1, TMEM204, SLC12A8, DSE, PTPN22, OLFML2B, TGFB1I1, SVEP1, COLEC12, THBS1, SERPINE1, PRDM1, CST7, SULF1, SLC20A1, MMP13, CD8A, HSD17B6, FABP4, TENM3, CD3G, PCOLCE, ASPN, COL5A3, CD84, VCAN, LCK, ADIPOQ, ITGBL1, IFFO1, NUAK1, GFPT2, ITGB1, ACTG2, CD53, FLI1, CSGALNACT2, MLLT11, C1orf54, SLAMF8, FGR, GREM1, COL11A1, PTGER4, NPL, ADGRL4, GPR171, KCNJ8, FN1, FZD2, ACKR4, TNFRSF17, NCF2, ACTA2, TIMP2, PDE4B, KIF26B, PLAU, AP1S2, CLEC4A, POSTN, MAFB, FOXF1, PLIN2, IL16, TDO2, CYTIP, PLVAP, CXCL9, COL8A1, OMD, TRAT1, TIMP3, MARCKS, RAB31, AOC3, COL4A1, GZMK, MAPRE2, VOPP1, CD36, GEM, FGF1, AGTR1, COPZ2, NKX3-2, TPST1, TAGLN, EVI2A, MMP14, WIPF1, PTPRC, CHN1, EPYC, SERPINF1, GPR183, ADAM19, COL5A2, SAMSN1, COL8A2, MYO1B, ITK, VAMP5, PMP22, ARHGAP15, RAMP2, EPB41L3, GUCY1A1, MICAL1, ANGPTL2, TCF4, CCL19, KCNE4, CD163, PDPN, EDNRA, FAP, EMP3, GRP, ITGA5, AXL, ENTPD1, MMP11, CD3D, PROCR, AEBP1, STAT4, RTN1, HLX, OSTM1, MMP2, GLT8D2, TMEM45A, HCK, ADH1B, COL4A2, P2RY14, PLN, CNN1, FPR3, ZEB2, CLEC2B, RGS16, MFAP2, SEC23A, POGLUT2, DOCK2, SLC31A2, GIMAP5, CCR2, PDGFRB, BCL11B, PLEKHO1, CREM, DDR2, COMP, APOE, SLC7A7, CD248, GLIPR1, MS4A4A, INHBA, TNFAIP6, NTM, VCAM1, ITGB5, AOAH, SNX10, CD93, NREP, SPOCK1, TGFBI
